Paper: PMC7610013
Source: Rummagene, which extracts columns of genes from supplementary tables. Genes are given as human symbols even where the study used another organism, and not in the table's order.

Column: main.nxml--eQTL_SNP_Gene
Caption: effects observed in brain and blood tissues in the GTEx data (eGTEx Project, 2017) (**Table 2**)  eQTL Effect of the Lead SNPs in Brain and Whole-Blood TissuesTRIP11ATNX3NDUFB1B4GALNT1ATP23SCFD1ZDHHC6ACSL5
Genes (7): TRIP11, SCFD1, ZDHHC6, B4GALNT1, ACSL5, NDUFB1, ATP23
